Paper: PMC3561137
Gene lists read by software from the paper's tables and supplementary files (Rummagene). Names were converted to human gene symbols, whatever the organism studied; row order is not kept.

Column: 1477-5956-10-56-S1.xls-Sheet1-Gene_Name
Caption: cell and tissue paraffin blocks were probed for expression of validated antibodies by RPPA [9,**1**]  Additional file 1Table S1. List of the primary antibodies used in the RPPA experiments  Click here for file
Genes (113): PTK2, JUN, NCOA3, EIF4EBP1, IRS1, YWHAZ, CASP9, CDKN1B, VASP, BRAF, ACACA, CCNE1, MRE11, CASK, SHC1, SMAD4, TRIM24, FCGR1A, PTCH1, PDK1, RPS6, PAX2, ERBB2, BCL2, PARP1, EIF4E, RPS6KA1, IGFBP2, YWHAB, CFL2, BCL2L1, CTNNB1, ATAT1, STMN1, PTGS2, RB1, STAT6, SRC, GOLPH3, COL6A1, ETV6, YWHAE, MAP2K1, CASP3, RPS6KB1, PGR, RAF1, YAP1, STAT3, CD86, ARAF, SYK, BID, DIABLO, STK11, YBX1, KIT, ATR, PTEN, TSC2, PLCG2, TERT, KDR, PRKCD, TPT1, RAB25, ATM, AR, SMAD6, CHEK1, IGF1R, BAK1, MAPK14, CASP7, ITGAL, FN1, CCND1, CAV1, CCNB1, STAT5A, SMAD1, SMAD3, HSPB1, MYC, MGMT, SPIB, TP53, CDH1, MSH2, PECAM1, HLA-E, FOXO3, PRKAA1, ATRIP, CRYAB, RAD51, PIK3R1, XIAP, XRCC5, EGFR, ANXA1, BAD, GATA3, MAPT, BCL2L11, CDH2, MAPK1, MAPK9, PCNA, BAX, ESR1, CHEK2, MME
